Paper: PMC5739776
Gene lists read by software from the paper's tables and supplementary files (Rummagene). Names were converted to human gene symbols, whatever the organism studied; row order is not kept.

Column: oncotarget-08-106820-s002.xlsx-summary_table-genes
Caption: 2 hours after treatment an increasing number of significantly, differentially expressed genes are identified (**Supplementary Table 1**)
Genes (720): GRIA2, RAB11FIP5, SLC52A2, PGAM1, TBC1D2, SPRY4, PER2, UBL4A, VGF, GADD45A, EZH1, TRAF3IP2, TNFRSF10D, PIGW, CCDC28A, TCP11L2, EXOC1, METTL1, CITED2, SNX25, SPDYE5, CDC25A, ZNF350, RICTOR, DCAF8, HK2, ALX1, SHROOM3, PRDM12, ARFGEF3, TNFRSF21, JPT1, UFL1, HOXC8, WIPI2, CCDC146, ZNF22, SLC35D3, ZFYVE1, PLEKHM3, HTR1E, RPS6KA2, HGF, ZNRF1, TP53I3, NBR1, TEX19, FKBP5, FBXO32, BLVRA, PPFIBP2, PARP9, ZNF345, PI15, VSTM2A, GPT2, SLC35C1, PBX1, PIRT, SHC3, NIT1, ESS2, SDC1, HS6ST1, HBP1, DACH1, SIRAL1, PPP2R2D, EMC8, ATP6V1G2, TRIP13, LRRC73, GDF15, ANK3, CCNG2, BEND7, RD3, ALDH1B1, CRIPT, DIO3, RRP15, PPP1R3C, PMM2, HSPA4, PMEPA1, SACS, SMCO4, MFSD2A, RHOB, HYAL2, KCTD11, NUP50, PPP1R16B, MYC, MCM10, EFNB2, PLAG1, BEND3, SLC38A12, CBX7, C1QTNF9B, MXI1, JARID2, SLC25A27, AMD1, ATF3, IGFN1, NSUN2, RUNDC3B, PUM1, DPH3, STAMBPL1, KLHDC9, CDCA7, KCNK10, EAPP, GLIS1, PKIA, PLPP3, PCDH17, RILPL2, SMIM12, ID1, ENPP2, ZFP36, PCSK1, ARHGEF3, GJC2, FOXK1, SLC12A6, SLBP, NR4A3, ENSA, RGS16, TEX14, MKRN1, SAPCD2, PDZD2, AKAP1, NABP1, SLC9A8, TBC1D16, D2HGDH, TUBB2A, JAK3, NOA1, PLPPR4, TNS3, CYB561, UPF3B, MAP3K1, CYP3A5, SOCS2, HMGCL, RIPOR3, YPEL5, BRD8, NDRG1, PRKAB2, TFDP1, DUSP5, MPC1, TESK2, TENT5A, ZNF280A, HECA, SOCS1, MPV17L2, CHSY1, B4GALNT1, YWHAG, RBM11, USP31, BMF, H2AC25, AIMP2, ASIC1, OTULINL, UTP3, SLITRK6, TMEM138, DEPTOR, STAG2, ZNF490, RIMKLA, CDR2, MAP6D1, ALDH6A1, GATA6, LETMD1, NBL1, RPS6KA5, IP6K2, BEGAIN, TLCD5, GJD2, MINDY1, PPP1R13B, GEM, RASEF, SLC27A1, DMD, CALHM2, FJX1, CROT, RAI2, MRPL14, FOXO1, TP53TG3F, ADM2, PIK3R1, DLC1, KPNA3, MANF, HPDL, ATCAY, C8orf48, RHOBTB2, RHOBTB1, ETS2, DGCR8, SLC6A8, TMEM187, JMJD4, TLE6, DKK1, CHLSN, TIMM10B, PHF23, KDM6A, COA7, EXTL3, BIK, APPL2, CHPF2, ABCA1, ORAI3, ZBTB7C, CSNK1D, COMMD5, SPTSSA, PRMT6, TMEM163, ABTB3, SLC25A19, KITLG, SERPINF1, SPRYD4, NRXN1, NOL4, LRBA, PIK3IP1, SIPA1L1, GCLC, CHST8, LRRC4, PTPRD, RTL8B, TMEM42, AUNIP, NAV2, ETV5, CCNDBP1, PPIF, PER1, ZNF239, EIF2D, CPAMD8, RBM12, SYNE1, ZDHHC14, RYR2, IDI1, ATG2B, AVIL, LTV1, PHLDA3, TIMM23, CXCR4, OTOP1, MGAT4C, IL17RD, ENC1, BZW1, IKZF2, RET, CMTM7, DLL1, RAB21, LIF, RELT, PLCD1, ABTB1, FBLIM1, TNFRSF10A, CCDC174, CDK2AP1, P2RX7, PDE3B, BAIAP2L2, SLC7A11, LRRN2, TOMM5, RNF207, ABCA12, DUSP8, RASGRP2, AUTS2, TFDP2, LRRC55, ARC, UMPS, TANC1, FBXO25, ZFPM1, DEGS1, NOP16, GFOD1, APOBEC3G, B3GALT2, RND3, DDX28, EPG5, LRFN4, ZER1, SPRY2, PELO, PPP1R1C, CCNL2, NIP7, PUS1, CHAC1, KLHDC8A, ERCC5, NXT1, UTP15, PPAT, INSR, PCDH20, BATF3, SRXN1, DUSP26, IRX5, IMPDH1, CHRNA10, STON1, SHLD2, MBTD1, NIBAN2, DNAJB11, DPYSL3, PNP, GAB2, RAB3IL1, ZNF425, GLUL, ZNF862, HSPA2, H1-2, PCDH8, RRS1, P2RX4, GPR146, SLC35A4, TMEM229A, PDLIM3, SREBF1, SESN3, ABCB7, MTFP1, MET, MBNL2, DNAJC3, TET1, CELF6, ZCWPW1, ZMPSTE24, CYP1B1, TCF15, BCL11B, DUSP6, RIOX1, SLC1A5, DDX21, PINK1, UBALD2, KATNAL2, TNFRSF12A, LHFPL2, PIM1, SLC20A1, TRIM32, N4BP2L1, PRKCD, H2AC18, SNAI1, VSNL1, PRMT2IP, DUSP16, PGF, MAST4, GDF10, BCL2, LBH, LDLR, PRRT1, AEN, BDKRB2, RAI1, ROBO2, TSHZ2, NANOS1, CCDC88C, CFHR4, TUBB6, ZNF19, POLR3K, ACRBP, MICOS10, LCMT2, ADAM19, XRN1, BCL2L11, LNPEP, WDR19, IFIT5, SPATA2L, FRZB, IRAG1, HILPDA, MICAL2, LIN28B, PUS7, KLHL24, PNO1, POLR3H, SLC25A10, SATB1, JADE2, RGS2, SPRED1, MORN3, ARHGAP25, RTN4R, UBE2J1, C16orf86, HOXB2, BAZ1A, XBP1, P2RY6, MAPRE1, FOXO4, SLC6A12, BTG1, CDKN1A, FBXL18, YPEL2, STARD4, FAM227B, NECTIN1, SHC4, FEV, RNF122, SH3RF1, CHST11, LRRTM2, E2F2, MAPK10, ADM, EPHB3, DOCK9, LRRN3, CEBPG, IRF2BPL, OOEP, DISP1, BRSK2, CCDC6, NOL12, NEUROD4, FAXDC2, CNTNAP3, KLF11, ADAMTS9, SLU7, PPP2R5B, OTUD1, MANBA, CYCS, TLCD3A, DCLK3, PTPN9, TLE2, CDH11, BCL6, LAMP5, CXXC4, FIGN, CD83, YPEL3, TATDN3, ATG14, DLG2, XYLT1, METTL21A, IRS2, SGSH, ABLIM2, TSHZ1, MAT2A, IGDCC3, CCNE1, KLF3, NSUN4, MAPK7, POLD4, SLC32A1, AUH, LRRC20, FAM117A, KLK4, PYCR1, PTPRE, GRM8, CAMK1G, MAP7, FAM229B, GMNN, PTGR3, CD82, GABARAPL1, DRAM1, RGS19, CHST7, ATG101, S1PR2, PDE4B, HIVEP1, ISLR, H2AC19, OSBPL10, DIO2, PRKACB, CTSO, PANX1, FOXC1, KLHL18, DTX3L, SCRT2, CIRSR, SCML4, SMPDL3A, PAK5, CHKA, CTSF, CFAP410, RETREG1, IFT172, HMGB3, RFPL2, HS3ST2, LZTS1, HIVEP3, TMT1A, CTDSP2, SGCD, CARTPT, TRMT1L, TEKT2, AJAP1, SDF2L1, ARHGAP26, TMEM132C, TYW2, PGAM2, TAF4B, FAM111B, GPR19, PPEF1, TXNL4A, ETV1, IL15, OBI1, NYAP2, CCDC184, B3GNT5, DNLZ, LRP4, BYSL, KCNK7, CYB5R2, DBP, ODAD4, SPRED2, MC1R, G3BP1, TSACC, UNKL, DPF1, ANKRD28, JAKMIP1, ICAM2, GLCCI1, SLC6A15, GNG8, SAMD13, TMEM91, ZFTRAF1, WDR72, INS, PWWP2B, CDH18, FRAT1, NDNF, RAPGEF4, FBXL4, UNC5B, TET2, ZNF521, ITPKA, C1QL1, SCN1A, FRMD3, PKDCC, SRFBP1, COQ8A, FOXP1, CWF19L2, SHB, TMEM154, CMC2, URB2, MAOA, RAB5IF, CCNQ, STXBP3, MORN4, RINL, PPP2CA, SLC35F5, PCMTD2, HSPA5, VASH1, PNRC1, PLCL1, TMTC1, B4GALT2, PPRC1, ATOSA, SNN, GDPD1, TSC22D4, C11orf24, CHODL, SORL1, HPRT1, CDC42EP2, CRELD2, KDM5B, GNB1L, TRIB1, MSC, ZXDB, MAB21L1, NACAD, ST3GAL1, NTNG1, HOXD10, CDR2L, KLF9, AP5S1, TUBB4B, SETDB2, DRGX, SLC26A11, VLDLR, HABP4, CREBRF, DIDO1, BCL11A, MYCN, DUSP4, SPMIP5, MYT1, ISG20, PCDHB9, ST8SIA4, RBL2, DTX1, GPATCH4, ZNF844, CREB3L4, CYP3A7, TTC8, H2AC6, PDZRN3, FOXK2, CPSF6, ABHD4, PDK2, SAMD4A, GRB14, MIDN, PBXIP1, TGFB3, MID1, CHAC2, GAREM2, FAM47E, ZC3H6, EPC2, MRPS35, MAP2K4, CLK4, KLF7, PRRT4, VPS37B, ACACB, HDAC5, CCDC77

Column: oncotarget-08-106820-s002.xlsx-upregulated_genes-genes
Caption: 2 hours after treatment an increasing number of significantly, differentially expressed genes are identified (**Supplementary Table 1**)
Genes (337): PCDH20, CCDC146, POLD4, CREBRF, RNF122, ROBO2, FOXO1, APOBEC3G, P2RX4, IL15, BAIAP2L2, H2AC25, LRRN3, TEX19, CD82, SLC12A6, CBX7, FBXO32, CAMK1G, ANKRD28, MKRN1, KLK4, EZH1, CTSF, IFT172, SLC6A12, PDK2, RFPL2, ADAMTS9, YPEL3, GLCCI1, PKDCC, BCL6, TLCD5, FBXO25, XYLT1, JADE2, EPG5, FAM227B, PRKAB2, GATA6, IGFN1, RILPL2, ORAI3, KLF9, SLU7, SOCS2, ABLIM2, TLE6, ALX1, ABHD4, EXOC1, SPDYE5, JAK3, NDRG1, TBC1D2, APPL2, DISP1, GLUL, LRP4, PPP1R1C, NOL4, SCN1A, TMT1A, HOXB2, ST8SIA4, PRRT1, BRD8, FOXO4, RAI2, TET1, KLHDC9, DCAF8, PCDH17, AP5S1, LETMD1, BEND7, NYAP2, ZNF425, ACACB, MAOA, NSUN4, ETS2, DUSP26, ATG2B, ZC3H6, BCL2L11, PTPRD, AVIL, STAG2, ZNF844, HOXD10, PIM1, ADM, RICTOR, TMEM42, MRPS35, SNAI1, SMPDL3A, H2AC6, WDR19, MGAT4C, ABTB1, ARFGEF3, SLC25A27, CYP3A7, CFHR4, C1QTNF9B, GABARAPL1, EAPP, PRKACB, OOEP, CLK4, COQ8A, SLC9A8, TMTC1, SAMD13, ZXDB, CHST7, ABCB7, H2AC19, DACH1, KDM6A, NEUROD4, CITED2, HBP1, PTGR3, CTSO, KDM5B, ZNF521, TEKT2, IP6K2, HGF, PLCD1, BIK, CROT, PCDHB9, PLPPR4, FIGN, NOA1, BTG1, FAXDC2, CCDC174, KATNAL2, MAP7, SLC27A1, KLHL24, PDZRN3, PDE4B, FOXP1, DIO2, SLC35F5, GEM, VLDLR, CYP1B1, SLC6A15, LRBA, BCL11B, MAPK10, JARID2, NTNG1, UNKL, CELF6, GAB2, SCML4, TESK2, SLC26A11, LRRTM2, MYT1, PNRC1, ZNF19, RETREG1, P2RX7, TSHZ1, CYP3A5, CCDC6, STON1, FOXK1, RHOBTB1, PGAM2, TSHZ2, CCNG2, TANC1, GDPD1, MET, CDH18, TLE2, HECA, ERCC5, STAMBPL1, FRZB, H1-2, HDAC5, TRMT1L, FBXL4, RBM11, PBX1, ABCA12, XRN1, IKZF2, TENT5A, FAM229B, CREB3L4, TAF4B, DMD, TTC8, TCP11L2, ACRBP, GRIA2, KCTD11, YPEL5, UFL1, ZNF490, TMEM132C, TFDP2, FAM117A, PAK5, ZCWPW1, OTUD1, PLCL1, NRXN1, MINDY1, MAB21L1, MC1R, PCDH8, MBTD1, PUM1, PCSK1, SPMIP5, N4BP2L1, DBP, ZNF862, B3GALT2, CIRSR, DCLK3, GRM8, VSTM2A, BCL11A, CWF19L2, DLL1, EIF2D, ABCA1, WIPI2, CXXC4, ZNF345, DLG2, ALDH6A1, ATP6V1G2, PLEKHM3, YPEL2, RUNDC3B, RPS6KA5, GPR146, PINK1, DEPTOR, INSR, RAPGEF4, TSC22D4, CRIPT, KLHDC8A, ATCAY, MORN3, OSBPL10, TMEM91, TMEM154, SLITRK6, ZFYVE1, CALHM2, TP53TG3F, SYNE1, TATDN3, LRRC73, ARHGEF3, PLAG1, ZER1, GCLC, RASGRP2, HMGCL, ENPP2, SERPINF1, DLC1, MORN4, H2AC18, NR4A3, WDR72, EPC2, MBNL2, CCDC77, CCNDBP1, SESN3, ZFP36, D2HGDH, STXBP3, BMF, ZNF350, CARTPT, ATOSA, UBALD2, KLF3, TEX14, FRAT1, PIK3IP1, CTDSP2, ANK3, SATB1, NBR1, TMEM163, RBL2, AUH, CPAMD8, CNTNAP3, LNPEP, PCMTD2, UBE2J1, NDNF, SORL1, C16orf86, PBXIP1, CCDC28A, CCNL2, ATG14, MXI1, NIT1, RYR2, MANBA, ODAD4, RIPOR3, GLIS1, TMEM187, SETDB2, UPF3B, FAM47E, TET2, SOCS1, SGSH, IRAG1, SGCD

Column: oncotarget-08-106820-s002.xlsx-downregulated_genes-genes
Caption: 2 hours after treatment an increasing number of significantly, differentially expressed genes are identified (**Supplementary Table 1**)
Genes (383): KPNA3, PHLDA3, XBP1, SLC35A4, E2F2, GRB14, MCM10, CHAC1, TLCD3A, KITLG, ALDH1B1, SHLD2, RHOBTB2, RD3, GJD2, TIMM23, DGCR8, ETV5, ATG101, HILPDA, RAB3IL1, LHFPL2, PGF, CDC25A, IDI1, SHC4, SLC52A2, DRAM1, CHRNA10, TBC1D16, MAPK7, RGS16, JAKMIP1, SPRED2, PELO, OTULINL, ZFTRAF1, PPP1R13B, CCDC88C, SACS, LTV1, HABP4, CHSY1, PUS1, SH3RF1, PER1, COA7, DUSP4, AUTS2, SPRY4, DTX1, SCRT2, BEGAIN, PPP1R3C, LRRC20, PANX1, HSPA2, EFNB2, AMD1, HSPA4, B4GALT2, MFSD2A, SLC7A11, HYAL2, LCMT2, GPR19, LIF, LRRC4, CCDC184, LZTS1, TXNL4A, SLC25A10, DEGS1, METTL21A, PRMT2IP, IFIT5, GNB1L, BCL2, FKBP5, GPATCH4, TYW2, PRKCD, MICAL2, PPIF, BLVRA, SLC38A12, GDF10, CHST8, SMCO4, ADAM19, DNAJB11, DTX3L, GJC2, NUP50, IRS2, LRFN4, IMPDH1, MTFP1, SLC32A1, PUS7, BAZ1A, FAM111B, PRDM12, VGF, ENC1, B3GNT5, ZMPSTE24, SRXN1, ST3GAL1, PWWP2B, SHC3, PGAM1, SRFBP1, MAP3K1, GADD45A, CSNK1D, HK2, ZNF239, ESS2, CHKA, PPP1R16B, AJAP1, PTPN9, SIRAL1, HSPA5, FJX1, RGS2, C1QL1, CDR2L, TRIB1, DPH3, FBXL18, AUNIP, TSACC, GFOD1, CD83, NIP7, DNAJC3, TUBB4B, RNF207, MPC1, RGS19, CXCR4, TNFRSF10A, DUSP16, ZBTB7C, URB2, RET, ISG20, NECTIN1, PRMT6, HPRT1, ASIC1, NOL12, BZW1, DDX28, MIDN, PMM2, CYB5R2, VSNL1, DPYSL3, MAP6D1, SAMD4A, DPF1, TNFRSF21, ENSA, NXT1, POLR3K, GPT2, SLC1A5, MID1, CHAC2, CHODL, CRELD2, C8orf48, NANOS1, PI15, PHF23, RIMKLA, TGFB3, KLF11, PRRT4, ZFPM1, LDLR, LAMP5, YWHAG, IRF2BPL, CDCA7, HIVEP1, G3BP1, DNLZ, TCF15, PPAT, RPS6KA2, PYCR1, NACAD, DRGX, PIK3R1, FOXK2, ZDHHC14, FOXC1, ARHGAP26, GDF15, HS3ST2, PLPP3, RHOB, ITPKA, UNC5B, INS, RASEF, DUSP5, PPFIBP2, MAT2A, SLC6A8, MAST4, SREBF1, ETV1, PPEF1, P2RY6, TRAF3IP2, PIRT, SNN, HIVEP3, BYSL, MICOS10, PNP, MANF, CEBPG, DDX21, SPATA2L, TMEM229A, LRRN2, OBI1, PDLIM3, NBL1, UTP15, ABTB3, TIMM10B, ZNF22, RIOX1, LIN28B, DKK1, DIDO1, AKAP1, DOCK9, CMTM7, B4GALNT1, ARC, RBM12, PNO1, HS6ST1, SPRED1, CDC42EP2, ARHGAP25, MPV17L2, PER2, HOXC8, RND3, IGDCC3, HTR1E, CMC2, CDH11, GNG8, RINL, ZNF280A, SLC25A19, NABP1, ZNRF1, IRX5, FBLIM1, VPS37B, AIMP2, C11orf24, KCNK7, SPTSSA, BRSK2, RTL8B, TUBB6, SAPCD2, JPT1, MYC, UTP3, PPP2R5B, CFAP410, SIPA1L1, PIGW, HMGB3, FEV, PPP2CA, SHROOM3, PPP2R2D, BATF3, NIBAN2, STARD4, CHLSN, USP31, BDKRB2, CYB561, RRS1, RRP15, NOP16, RELT, MRPL14, MAPRE1, EXTL3, RAB21, PTPRE, MYCN, KCNK10, METTL1, DUSP6, ICAM2, TNFRSF12A, IL17RD, DIO3, ISLR, NAV2, EPHB3, TRIM32, OTOP1, HPDL, TP53I3, FRMD3, CPSF6, RAI1, TUBB2A, SLBP, LRRC55, PDZD2, SHB, GAREM2, RAB5IF, SMIM12, SDF2L1, ATF3, CCNQ, TMEM138, TNS3, PARP9, SPRY2, S1PR2, POLR3H, SDC1, TFDP1, KLHL18, LBH, ADM2, CHST11, PMEPA1, TNFRSF10D, ID1, JMJD4, BEND3, COMMD5, MAP2K4, NSUN2, TRIP13, CDR2, AEN, PPRC1, SLC20A1, KLF7, UMPS, CDK2AP1, PDE3B, GMNN, UBL4A, SPRYD4, CDKN1A, RAB11FIP5, SLC35C1, TOMM5, EMC8, PKIA, SNX25, CCNE1, DUSP8, CYCS, VASH1, MSC, SLC35D3, CHPF2, RTN4R
